Paper: PMC12622666
Gene lists read by software from the paper's tables and supplementary files (Rummagene). Names were converted to human gene symbols, whatever the organism studied; row order is not kept.

Column: medi-104-e45872.nxml-Table_1-Gene
Genes (30): ARHGAP25, ARL9, BDH2, CALCRL, CDS1, CENPE, CISD2, COBLL1, DBI, EFEMP1, GRK3, MRPS18C, NKX6-1, NTSR2, NYAP2, PTPN4, PTRHD1, RALB, SELENOI, SLC39A8, SLC9B2, TACR3, TLR10, TMEM177, TMEM185B, TNP1, TNS1, UBE2D3, WDFY3, ZC3H15

Column: medi-104-e45872.nxml-Table_2-GENE
Genes (27): ALKBH5, ANKRD11, ARPC5, ATP6V1G2, BAHD1, C2, C4B, CALCRL, CCHCR1, DNAJC4, HLA-C, INHBB, KCNN4, KIAA0408, NEU1, PERM1, RALB, SEMA6C, SPG7, SPIRE2, STEAP4, STK17B, THOC5, TRIM47, TRPT1, WDR25, ZNF365

Column: medi-104-e45872.nxml-Table_3-Gene
Genes (5): BCAS4, FGD6, KLHL5, RALB, ZNF365

Column: medi-104-e45872.nxml-Table_4-GENE
Genes (180): ADCY9, ADSL, ANKK1, ANKRD11, ANKRD17, ANTXR1, AP1G1, ARID5B, ARK2C, ATF7IP, BAHD1, BAZ1A, BCL2, BMAL1, BNIPL, BRAF, C6orf15, C6orf58, CACNA1I, CALCRL, CASQ1, CASTOR2, CATSPERZ, CCDC170, CCHCR1, CDHR4, CDK18, CENPE, CENPO, CFAP221, CHPT1, CISD2, CLIC1, COBLL1, COL28A1, COPA, COPS4, CORT, CPA1, CPA4, CRTC2, DCAF6, DCAF8, DCLK1, DNAJC1, DNMT3B, DOCK10, DOCK9, DRAM1, DRD2, EDEM2, EFCAB8, EFR3B, EGFR, ERI1, ESR1, FAM193B, FANCA, FBXO32, FERMT3, FIP1L1, FLRT1, GABPB2, GAREM1, GNPTAB, HIVEP3, HLA-A, HLA-C, HOOK1, HOPX, IFT20, IGF1, ILF2, INTS8, IRAK1BP1, IREB2, ITIH4, KCNU1, KLF3, KLHL17, LIN54, LIX1L, LSP1, MACROD1, MANBA, MAP2K6, MARCKS, MGAT3, MLLT10, MPC2, MRTFA, MSH5, MSI2, MYEOV, MYOZ1, NAV1, NBPF12, NCF2, NCSTN, NDUFAF6, NIPSNAP1, NOC2L, NOL10, NR2C1, NR2E1, NUDT22, NUP37, OTUD3, PARP10, PARPBP, PEX11B, PEX14, PEX19, PHIP, PLCB3, PLEKHM3, POLR3GL, POU5F1, PPARG, PPP1R16B, PRAG1, PSORS1C1, PSORS1C2, PTPN1, PTRHD1, RALB, RBMS3, RGL1, RGS17, RIN3, RNF123, ROCK2, RREB1, RSKR, SCEL, SCTR, SEMA6C, SGSM3, SH2D3C, SKIDA1, SLC25A33, SLC25A39, SLC2A9, SLC9B1, SLC9B2, SMG6, SMG7, SORBS1, SPG7, SSPN, STEAP4, STIP1, TBC1D16, TCF19, TENT5C, TFPI, THAP9, THOC5, TIPE2, TMEM182, TMEM201, TMEM9, TNFRSF19, TNNC2, TNNT3, TP73, TRMT112, TRPC4AP, TSHZ2, UBE2D3, WAC, WARS2, WASHC3, WFDC13, ZEB1, ZFP64, ZNF19, ZNF23, ZNF365, ZSWIM4

Column: medi-104-e45872-s001.docx-0-gene
Genes (220): AAMP, ACAA2, ACVR2A, ADAM29, ADAMTS3, ADCY3, ADGRF3, AFP, AGA, AGXT, ALKAL2, AMBN, ANO7, APOB, ARFIP1, ARHGAP25, ARL9, ASCC2, ASXL2, ATG4B, ATP6V1C2, BDH2, BMP10, BTC, C1D, C1QTNF7, CALCRL, CCDC121, CCDC138, CCDC88A, CCKAR, CDS1, CENPE, CENPO, CFAP221, CFAP299, CFAP36, CIB4, CIMIP6, CISD2, CLNK, COBLL1, COMMD1, COX18, CRYGB, CSF2RB, CWH43, CXCL10, CXCL2, CXCL3, CXCL5, CXXC1, DBI, DCAF16, DCDC2C, DRG1, DTNB, E2F6, EFEMP1, EFR3B, EIPR1, ENAM, ENOPH1, ENTHD1, EPHA5, ERVMER34-1, FAM114A1, FHDC1, FIGLA, GABRG1, GAREM2, GCC2, GCKR, GLI2, GRAP2, GRB14, GREB1, GRK3, GRXCR1, GSX2, GULP1, HAUS1, HOXD12, HPSE, HS3ST1, HSCB, IGFBP5, IKZF2, INHBB, IRF2, ITGA4, ITGB6, KCNK12, KDR, KIF3C, KREMEN1, KRTCAP3, KYNU, L3MBTL2, LIAS, LNPK, LRRTM1, MAML3, MANBA, MAP3K2, MAPRE3, MCFD2, MEIS1, MFF, MGAT4A, MIEF1, MOGS, MPV17, MREG, MRPS18C, MSX1, MTTP, MZT2B, NAP1L5, NCAPH2, NCOA1, NDST3, NFKB1, NIPSNAP1, NKX6-1, NOL4, NRBP1, NT5C1B, NTSR2, NUP35, NYAP2, ODC1, ORC4, PATZ1, PDGFB, PEX13, PIGF, PIWIL3, PNPT1, POMC, POTEF, PPBP, PPM1G, PPP1CB, PROC, PRR30, PRSS48, PTPN2, PTPN4, PTRHD1, RAB10, RAD51AP2, RALB, RASD2, RCHY1, RGPD2, RHBDD3, RIT2, RNF150, RNF185, ROCK2, SCARB2, SCD5, SCFD2, SCTR, SDAD1, SEC14L4, SELENOI, SERPINB7, SFI1, SGSM3, SIX3, SLAIN2, SLC10A4, SLC25A17, SLC2A9, SLC38A11, SLC39A8, SLC9B1, SLC9B2, SMARCAD1, SMR3A, SNX17, SPATS2L, SPDYA, STBD1, STK32B, TACR3, TANK, TGFBRAP1, THAP6, THOC5, TIGD4, TKTL2, TLR10, TLR6, TMEM177, TMEM185B, TMEM33, TNP1, TNRC6B, TNS1, TOGARAM2, TRIM54, TRMT2A, TSPYL6, UBE2D3, UBXN2A, UPP2, USP46, VEGFC, VSNL1, WDCP, WDFY3, WDR1, WDR43, ZAP70, ZC3H15, ZCCHC4, ZNF513
